Paper: PMC13683089
Gene lists read by software from the paper's tables and supplementary files (Rummagene). Names were converted to human gene symbols, whatever the organism studied; row order is not kept.

Column: Table1.xlsx-S3_MDA_Top100_Genes-Gene
Genes (98): PRDX1, FTL, CYRIB, APOL3, CAMTA1, LYN, TNFSF10, SBNO2, GIMAP2, APOL6, SQSTM1, IFIT1, ISG20, CXCR4, ZBED4, IFI6, GRK5, SAMD9L, PARP14, GBP5, PIM1, RIGI, STAT1, AFF1, IFI44L, USP18, PPDPF, MAP3K8, ISG15, IFIT2, MT2A, RTP4, CMPK2, MYC, PALM2AKAP2, IFIT3, PLSCR1, MYL12A, MX1, PIM2, PDCD4, IKZF1, CST7, SOD2, PNPT1, MCL1, HLA-E, ECE1, HERC5, SAMD9, SLC38A1, TYMP, RPS27, RPL26, ADTRP, IRF7, PSME4, SAT1, OASL, ANXA2R, MX2, GIMAP7, PPM1K, GPX1, DNAJA1, RSAD2, OAS3, TRIM22, CCR7, PSMB9, IFI16, GPR155, DNAJC8, RASGRP3, RNF213, IFIT5, SOCS3, TGFBR3, GIMAP4, HELB, NT5C3A, OAS1, GSTP1, IFI44, ZBP1, HELZ2, TMEM123, TALDO1, TXNRD1, GIMAP1, RPL6, JUNB, SOCS1, MSL1, CASP1, SEPTIN7, PTPRC, ARRDC3
